Paper: PMC6331438
Gene lists read by software from the paper's tables and supplementary files (Rummagene). Names were converted to human gene symbols, whatever the organism studied; row order is not kept.

Column: Data_Sheet_1.docx-0-The_up-regulated_genes_predicted_to_encode_secretory-blood_proteins_2
Caption: The schematic diagram of the workflow in this study was given as Figure **S1**  Click here for additional data file
Genes (114): LIX1, UGT8, BEST1, RNF135, AASS, NPL, PHKA1, PADI2, SMOC1, CSRP2, TCIRG1, ANXA2, HEPH, PRDM16, TGFBR1, ECM2, GPC4, SGK3, TGFB3, CEBPD, TNFRSF1A, EFHC2, SMC1A, GNA13, TNFRSF10B, STAG2, TGFB2, IRAG1, KDM5A, UHRF1, COL4A5, BGN, TIMP1, CCN1, NASP, TRAPPC10, IL17D, CYP2J2, CRTAP, APOC1, DLL1, TMED10, MLKL, BMPR1B, ANGPTL4, PTTG1IP, PPP1R16B, CTSS, BCAN, GRB10, CLIC1, ANXA3, TRIM22, HLA-E, NEXN, MCM7, AIFM3, EFNA1, PLEKHA7, SPON1, RIMKLB, GAREM2, TEP1, PON2, DDR1, ITPRIP, TMED4, IRF2BP2, SAMHD1, INHBB, CRISPLD2, TNPO1, INPP5D, PRELP, RASGRP3, KLHL21, LDLRAD3, FMO2, CAPN2, LGI4, ACSS1, KDSR, STAT3, SMC3, IKBKB, MGME1, PLOD3, SMOX, FCGRT, GSN, RAPGEF3, GALNT15, CD300A, RIN2, MFNG, SHC4, STOX1, CHI3L1, NFATC1, RDH5, AGO3, TGM2, BDH2, BMPR1A, AKR1C3, RO60, TF, LYN, PFKFB3, LSS, LIMK2, IP6K3, ADAMTS1, CARD8

Column: Data_Sheet_1.docx-1-The_down-regulated_genes_predicted_to_encode_secretory-blood_proteins_2
Caption: The schematic diagram of the workflow in this study was given as Figure **S1**  Click here for additional data file
Genes (179): CYP4X1, MAPK10, GDPD1, KCNJ6, AGPAT1, GFRA2, STAU2, ST3GAL2, B4GALNT1, PTPRN, RBP4, CROT, CCNC, ACTR10, TBC1D9, PHYHIP, HAPLN1, SUCLA2, STXBP1, MAD2L1BP, COG1, ACTR1A, CA11, AP2M1, CDC40, GRHL1, IGSF21, CAMK2D, EPDR1, MCAT, CLIP3, TUBA4A, PPP3CB, NT5DC3, ENC1, ATXN10, TPRG1L, SLC27A2, SCRN3, P2RX5, INPP4A, CYRIB, TTPAL, DUSP2, TOLLIP, PCSK1, HMGCS1, MAPK8, CYP26B1, DYNC2LI1, ALAS1, AGK, IGF1, TMEM59L, BDNF, VLDLR, PDP1, PPP2R2B, GLT1D1, PDE1A, NDUFAF6, SLF1, DDX28, ATAD1, GLS, YRDC, PLK2, CNKSR2, NTNG1, SHANK2, GALNT17, MAPK1, VPS26B, ADAM22, LRPPRC, TOR1A, TUBA1B, RFC3, PTK2B, RAD1, GALNT11, PSMB7, C3orf80, MARCHF4, PPP4R4, EEF1A2, COPG2, MDP1, PPP2R2C, BCKDK, STXBP5L, PPP2R1A, FARSB, POLR3C, ACSL6, BCAT1, ACVR2A, PAM, SHROOM2, LRRTM1, CADM3, MANEAL, AZIN1, VPS53, RTCA, NPTX2, GLRX3, GSS, PIGX, SLC25A12, TUBA3D, C1QTNF4, NPTX1, PPID, CAND1, FXYD6, CIAPIN1, CDC23, SLC25A27, TDRKH, PTPN3, COPS3, DPCD, PREPL, DHRS11, SLITRK1, TUBG1, RPS6KA6, CCNA1, ASNS, OXCT1, PRKCB, PIP5K1B, SEMA4F, GALNTL5, ANXA6, KCNS2, DDX25, EPCAM, FSTL5, ASMTL, GFPT1, REPS2, POMGNT2, RSPO2, DGKB, PPM1L, ASPHD2, MTX2, TUBB4B, SLC25A14, ACOT7, NDRG4, IGFBPL1, BABAM2, STAMBPL1, ACTN2, ACTL6B, SERPINF1, RWDD2B, SLITRK5, BEND5, NUDT21, FBLN7, STXBP5, WNT10B, DRP2, SLC27A4, FHL2, CXADR, TUBB3, AAGAB, TUBB, MAPK9, SHISA9, PTCD2, F12, PREP, APLP2

Column: fneur-09-01158.nxml--Gene_name
Caption: controls, among which GSN and TIMP1were increased in AD samples, while BDNF, VLDLR and APLP**2**  The results of 10 proteins in computational prediction and experimental validationGSNBDNFTIMP1SERPINF1ITPRIPTMED10VLDLRMAPK8APLP2MAPK1
Genes (35): SERPINF1, MAPK10, SLC27A2, ITPRIP, RBP4, PCSK1, APLP2, GFRA2, CTSS, BMPR1A, BDNF, PADI2, MAPK8, IGF1, CARD8, TIMP1, PPP2R2B, PPP3CB, CAPN2, PON2, APOC1, GLRX3, TNFRSF1A, STAMBPL1, CEBPD, MAPK1, HMGCS1, PFKFB3, TF, SMC3, VLDLR, GSN, TMED10, RFC3, ATAD1

Column: fneur-09-01158.nxml--Proteins
Genes (10): TIMP1, BDNF, APLP2, SERPINF1, ITPRIP, TMED10, MAPK8, MAPK1, GSN, VLDLR
